Paper: PMC9296925
Gene lists read by software from the paper's tables and supplementary files (Rummagene). Names were converted to human gene symbols, whatever the organism studied; row order is not kept.

Column: crt-2021-642.nxml--Unnamed_0
Genes (8): A2M, AFM, APOA1, CD5L, CDC5L, CFL1, FGB, ITIH2
